Source: Rummagene, which extracts columns of genes from supplementary tables. Genes are given as human symbols even where the study used another organism, and not in the table's order.

Genes (2197): A2M, AAAS, AAK1, AAMDC, AARSD1, ABCC1, ABCC9, ABCD3, ABCF1, ABCF3, ABHD16A, ABI1, ABI2, ABL2, ABLIM1, ABLIM2, ABLIM3, ABRA, ACAA2, ACACB, ACADVL, ACAP2, ACAT1, ACBD5, ACIN1, ACO2, ACP1, ACSL1, ACSS2, ACTA1, ACTBL2, ACTN2, ACTN3, ACTR10, ACTR1A, ACVRL1, ACYP2, ADAM17, ADAM9, ADCY2, ADCY9, ADD1, ADD2, ADD3, ADGRA3, ADNP, ADRB2, ADRM1, ADSL, ADSS1, AFAP1L1, AFDN, AFF4, AGAP1, AGAP3, AGBL1, AGFG1, AGL, AGO1, AGO3, AGPS, AGTPBP1, AHCTF1, AHCY, AHCYL2, AHNAK, AHNAK2, AIFM1, AIG1, AIMP1, AK1, AK2, AK3, AKAP1, AKAP12, AKAP13, AKAP4, AKAP6, AKAP9, AKR1B1, AKT1, AKT1S1, AKT2, ALAD, ALCAM, ALDH1A1, ALDH1B1, ALDH2, ALDOA, ALG9, ALKBH3, ALKBH5, ALPK3, ALS2, AMOT, AMOTL1, AMPD1, AMPD2, ANAPC1, ANGPT1, ANGPTL2, ANK1, ANK2, ANK3, ANKIB1, ANKRD17, ANKRD2, ANKRD26, ANKRD28, ANKRD54, ANKS1A, ANP32B, ANPEP, ANXA1, ANXA11, ANXA5, ANXA6, ANXA7, AP3B1, AP3D1, APBA1, APC, APEH, APIP, APMAP, APOA1, APOBEC2, APOL1, APOO, APOOL, APPL1, APRT, APTX, AQP4, ARAF, ARAP3, ARFGAP2, ARFGEF1, ARFGEF2, ARFIP1, ARHGAP1, ARHGAP12, ARHGAP17, ARHGAP19, ARHGAP21, ARHGAP29, ARHGDIA, ARHGEF10L, ARHGEF11, ARHGEF12, ARHGEF17, ARHGEF26, ARHGEF40, ARHGEF6, ARHGEF7, ARID1A, ARK2N, ARL6IP4, ARL6IP5, ARPP19, ARPP21, ARRB1, ARVCF, ASAP1, ASAP3, ASB3, ASL, ASPSCR1, ATAD1, ATAD3A, ATF1, ATF2, ATF7, ATF7IP, ATG2A, ATG2B, ATG9A, ATIC, ATL2, ATN1, ATP1A2, ATP1B4, ATP2A1, ATP2A2, ATP2B1, ATP5F1A, ATP5F1B, ATP5F1C, ATP5F1E, ATP5MJ, ATP5PB, ATP5PD, ATP5PF, ATP5PO, ATP6V0A4, ATP8A1, ATP8B3, ATRX, ATXN1, ATXN1L, ATXN2, ATXN2L, AUP1, B2M, BABAM1, BAD, BAG1, BAG2, BAG3, BAG6, BAZ1B, BAZ2A, BCAP29, BCAR3, BCAS3, BCKDHA, BCKDK, BCL11A, BCL2L13, BCLAF1, BCLAF3, BET1, BIN1, BIRC6, BLTP1, BLTP3B, BLVRB, BMP2K, BNIP3, BNIP3L, BOLA1, BORCS6, BPTF, BRAF, BRAP, BRD3, BRD4, BRD7, BRF1, BSG, BUD13, BUD31, C10orf71, C11orf52, C11orf96, C1orf174, C1orf198, C1orf52, C2CD2L, C9orf78, CA1, CA14, CA2, CA3, CACNA1S, CACNA2D2, CACNB1, CALCOCO1, CALD1, CALU, CAMK2A, CAMK2B, CAMK2D, CAMK2G, CAMLG, CAMSAP1, CAMSAP2, CAND2, CANX, CAP1, CAP2, CAPN1, CAPN3, CAPZA2, CAPZB, CARD10, CARS1, CASC3, CASKIN2, CASP7, CASQ1, CASQ2, CAST, CASZ1, CAT, CAV1, CAV2, CAVIN1, CAVIN2, CAVIN4, CBLN4, CBR1, CBX1, CBX3, CCDC124, CCDC146, CCDC15, CCDC171, CCDC28B, CCDC43, CCDC47, CCDC6, CCDC78, CCDC85A, CCDC86, CCDC88A, CCDC9, CCDC92, CCDC9B, CCM2, CCNK, CCNL1, CCNL2, CCNT2, CCNY, CCNYL1, CCS, CCT2, CCT6A, CD2AP, CD2BP2, CD44, CD99, CDC26, CDC37, CDC42BPA, CDC42EP1, CDC42EP4, CDK13, CDK14, CDK16, CDK17, CDK7, CDK9, CDKN1B, CDS2, CDV3, CEP112, CEP128, CEP170, CEP350, CEP43, CEP68, CERT1, CETN2, CFAP221, CFL1, CFL2, CHAMP1, CHCHD3, CHD4, CHD8, CHIC1, CHID1, CHMP4B, CHMP5, CHRM1, CIC, CIRBP, CISD1, CKB, CKM, CKMT1A, CKMT2, CLASP1, CLASP2, CLASRP, CLDN5, CLEC16A, CLEC4F, CLIC4, CLIC6, CLINT1, CLIP1, CLIP4, CLK2, CLK3, CLN6, CLSPN, CMBL, CMPK1, CMYA5, CNBP, CNOT12, CNOT2, CNOT3, CNTN6, CNTRL, COASY, COBL, COBLL1, COG3, COIL, COL1A1, COL1A2, COL4A1, COL6A1, COL6A3, COPB2, COPE, COQ5, COQ8A, COX4I1, COX5B, COX6B1, COX7B, COX7C, COXFA4, CPEB3, CPEB4, CPO, CPPED1, CPSF7, CPT1B, CPTP, CRAT, CREB3, CRIP1, CRIP2, CRTC1, CRTC3, CRYAB, CRYZ, CS, CSDE1, CSNK1D, CSNK1E, CSRP3, CSTB, CSTF3, CTIF, CTNNA3, CTNNB1, CTNND1, CTPS2, CTR9, CTTN, CUL3, CUL4A, CUTC, CWC22, CWF19L2, CXorf38, CYB5B, CYB5R1, CYB5R3, CYBRD1, CYC1, DAPK2, DBI, DBN1, DBNL, DBR1, DCAF10, DCAF11, DCAF5, DCAF6, DCAF8, DCDC1, DCLK1, DCP1B, DCTN2, DDA1, DDB1, DDI2, DDX21, DDX23, DDX3X, DDX3Y, DDX50, DDX51, DDX54, DECR1, DEK, DENND1A, DENND4A, DENND4B, DENND4C, DENND5B, DENR, DEPTOR, DES, DGAT1, DHCR7, DHX29, DHX57, DIDO1, DIP2C, DKC1, DLAT, DLD, DLGAP4, DLST, DLX3, DMAP1, DMD, DMTN, DMWD, DMXL1, DNAJA4, DNAJB2, DNAJB6, DNAJC16, DNAJC18, DNAJC2, DNAJC21, DNAJC28, DNAJC5, DNAJC8, DNM1L, DNPH1, DOCK11, DOCK2, DOCK4, DOCK6, DOCK7, DOCK9, DOK7, DOP1B, DPM1, DPYSL2, DPYSL3, DRC4, DST, DTD1, DTNA, DTNB, DTX3L, DUSP28, DUSP3, DYNC1H1, DYNC1I1, DYNC1I2, DYNC1LI1, DYNC1LI2, DYSF, EBAG9, ECH1, ECHDC1, ECI1, EDC3, EDC4, EEA1, EEF1A2, EEF1B2, EEF1D, EEF1G, EEF2, EEF2K, EEPD1, EFHD2, EGFR, EHBP1L1, EHD2, EI24, EIF1AD, EIF2A, EIF2S2, EIF3A, EIF3B, EIF3D, EIF3G, EIF4B, EIF4E, EIF4ENIF1, EIF4G1, EIF4G2, EIF4G3, EIF5B, ELOA, ELOB, EMCN, EMD, EML1, EML3, EML4, ENAH, ENDOD1, ENO1, ENO2, ENO3, ENSA, ENTREP1, EP400, EPB41, EPB41L1, EPB41L2, EPHX1, EPN1, EPN2, EPRS1, EPS15, EPS15L1, EPS8, ERBIN, ERC1, ERCC5, ESD, ESYT1, ESYT2, ETFA, ETFB, ETFDH, EVI5, EVI5L, EVL, EXOC2, EXOC7, EXOC8, EXOSC9, EYA4, F11R, FAAP100, FABP3, FAH, FAHD1, FAM114A2, FAM124B, FAM135A, FAM171A1, FAM219A, FAM234A, FAM53C, FARP1, FARSA, FASTKD4, FAU, FBLN1, FBLN2, FBP2, FBXL19, FBXO16, FBXO42, FBXO6, FCHO2, FERMT2, FGA, FGD5, FGF13, FGF17, FH, FHL1, FHL3, FHOD1, FHOD3, FILIP1, FIP1L1, FKBP15, FKBP1A, FKBP3, FLCN, FLII, FLNA, FLNC, FMNL1, FMNL2, FN1, FNBP1, FNBP1L, FOXK1, FOXN3, FOXO3, FREM1, FRMD3, FRMD8, FRMPD1, FRY, FRYL, FSD2, FTH1, FUNDC2, FUOM, FXR1, FXR2, FXYD1, FYCO1, FYTTD1, G3BP1, GAB1, GABARAPL2, GABRD, GALNTL6, GAPDH, GAPVD1, GAS2L3, GBE1, GBF1, GCDH, GCFC2, GCNT1, GDI2, GEMIN5, GFPT1, GGCT, GGT7, GIGYF1, GIGYF2, GINS4, GIT1, GIT2, GLO1, GLOD4, GLRX, GLYR1, GMPR2, GNGT2, GNL1, GOLGA4, GOLGA5, GOLIM4, GORASP2, GOT1, GOT2, GPALPP1, GPATCH8, GPBP1L1, GPD1, GPD1L, GPHN, GPI, GPN1, GPR158, GPR173, GPRC5B, GPRC5C, GPRIN3, GPS1, GPT, GRAMD1A, GRB2, GRHL2, GRHPR, GRIP2, GRK4, GRN, GRSF1, GSK3A, GSK3B, GSS, GSTM2, GSTO1, GSTP1, GSTZ1, GTF2F2, GTF3C1, GTF3C2, GTPBP1, GYG1, GYPC, GYS1, H1-0, H1-10, H1-4, H3-7, H4C1, HABP4, HADH, HADHA, HADHB, HAPSTR1, HAS1, HBA1, HBB, HBD, HBS1L, HDAC2, HDAC4, HDAC7, HDGF, HDGFL2, HDGFL3, HDHD2, HDLBP, HEATR3, HEBP2, HECTD1, HECW2, HELZ2, HERC1, HEXIM2, HIBCH, HIC1, HINT1, HIPK3, HIRIP3, HIVEP2, HK1, HMGA1, HMGB1, HMGB4, HMGN1, HMGN3, HNRNPA0, HNRNPA1, HNRNPA2B1, HNRNPA3, HNRNPC, HNRNPD, HNRNPK, HNRNPL, HNRNPLL, HNRNPU, HNRNPUL2, HOMER3, HP, HP1BP3, HRC, HRG, HSD17B4, HSDL2, HSF1, HSP90AA1, HSP90AB1, HSP90B1, HSPA12B, HSPA2, HSPA4, HSPA5, HSPA8, HSPA9, HSPB1, HSPB2, HSPB3, HSPB6, HSPB7, HSPB8, HSPD1, HSPE1, HSPG2, HSPH1, HTATSF1, HTT, HUWE1, HYCC1, IAH1, IARS2, IBTK, IDH1, IDH2, IDH3A, IDH3G, IDI2, IFI16, IGF2R, IGFBP5, IKBKB, IL16, IL20RA, ILF3, ILKAP, IMMT, IMPA1, IMPDH2, INO80C, INPPL1, INTS1, INTS13, IPO5, IQSEC1, IQUB, IRAG1, IRF2BP1, IRF2BP2, IRF2BPL, IRS1, IRS2, ISOC1, ITGA4, ITPR1, ITPRID2, ITSN1, ITSN2, IWS1, JCAD, JMY, JPH1, JPH2, JPT1, JSRP1, JUP, KALRN, KANK1, KANK2, KANK3, KANSL2, KBTBD12, KCNJ8, KCNQ5, KCTD12, KCTD3, KDM3B, KDM5C, KGD4, KHDRBS1, KHNYN, KIAA0408, KIAA1143, KIAA1217, KIAA1671, KIDINS220, KIF13B, KIF14, KIF1B, KIF1C, KIF21A, KIF3C, KLC1, KLC2, KLC4, KLHL40, KLHL41, KMT2A, KMT2B, KMT2C, KNG1, KNTC1, KPNA3, KPNA4, KPNA6, KRI1, KRR1, KSR1, KTN1, LAMA2, LAMB1, LAMTOR1, LANCL1, LANCL2, LARP1, LARP1B, LARP4, LARP4B, LARP7, LASP1, LATS2, LDB3, LDHA, LDHB, LDLRAP1, LEMD2, LEMD3, LENG1, LEO1, LGALS1, LGALSL, LIMA1, LIMCH1, LIMD1, LIMK1, LMBRD2, LMCD1, LMNA, LMNB2, LMO7, LMOD1, LMOD2, LMOD3, LPIN1, LPIN2, LPP, LRCH3, LRCH4, LRP1, LRP12, LRPAP1, LRRC2, LRRC20, LRRC45, LRRC47, LRRFIP1, LRRFIP2, LRRK2, LRWD1, LSM14A, LSMEM1, LSP1, LSR, LTA4H, LTBP1, LTBP2, LUZP1, LYAR, LYSMD1, LZTS1, MACF1, MACO1, MACROD1, MAD1L1, MAF1, MAGEA8, MAMSTR, MANBA, MAOB, MAP1A, MAP1B, MAP1S, MAP2, MAP2K2, MAP2K4, MAP2K6, MAP3K20, MAP3K3, MAP3K4, MAP3K7, MAP4, MAP4K3, MAP4K4, MAP4K5, MAP7D1, MAP7D3, MAPK1, MAPK12, MAPK14, MAPK1IP1L, MAPK3, MAPKAP1, MAPKBP1, MAPRE2, MAPT, MARCKS, MARCKSL1, MARF1, MARK2, MARK3, MAST2, MAST3, MAST4, MATR3, MAVS, MB, MBLAC1, MBP, MCAM, MCHR2, MCM2, MCMBP, MCOLN2, MCRIP2, MDH1, MDH2, ME1, MECP2, MED1, MED12, MED16, MEF2A, MEF2C, MEF2D, MEIOC, MEPCE, MEPE, MET, METTL22, METTL3, MFAP2, MFF, MGAT5B, MGST3, MIA3, MIB2, MICAL3, MICALL1, MID2, MIEF1, MINDY1, MINK1, MIOS, MITD1, MKNK1, MKNK2, MKRN2, MLF1, MLF2, MLH3, MLIP, MLLT1, MLXIPL, MME, MORC2, MPDZ, MPI, MPPE1, MPRIP, MPZ, MRC2, MROH7, MRPL16, MRPS9, MS4A1, MT-CO3, MT-ND4, MTA1, MTDH, MTFR1, MTFR1L, MTHFD1, MTM1, MTMR1, MTMR10, MTMR3, MTMR6, MTOR, MTPN, MTSS2, MUSTN1, MVB12B, MX1, MXI1, MXRA7, MYBPC1, MYBPC2, MYBPH, MYCBP2, MYCT1, MYEF2, MYH1, MYH10, MYH11, MYH13, MYH16, MYH2, MYH3, MYH4, MYH6, MYH7, MYH7B, MYH8, MYH9, MYL1, MYL11, MYL2, MYL3, MYL5, MYL6B, MYLK, MYLK2, MYLK3, MYLK4, MYO15B, MYO18A, MYO18B, MYO1C, MYO5B, MYO9A, MYO9B, MYOF, MYOM1, MYOM2, MYOM3, MYOT, MYOZ1, MYOZ2, MYOZ3, MYPN, N4BP1, NAA15, NAA30, NAA38, NACA, NAGK, NANOS2, NAP1L4, NASP, NAXE, NBEA, NBN, NCBP2, NCK1, NCK2, NCKAP5L, NCKIPSD, NCOR1, NCOR2, NDRG1, NDRG2, NDRG3, NDUFA10, NDUFA13, NDUFA6, NDUFA7, NDUFA8, NDUFAB1, NDUFB1, NDUFB11, NDUFB3, NDUFB5, NDUFB7, NDUFS1, NDUFS3, NDUFS4, NDUFS6, NDUFS7, NDUFS8, NDUFV1, NDUFV2, NDUFV3, NEB, NECAP2, NEDD4, NEK3, NEK4, NELFA, NELFB, NELFE, NEMF, NES, NEU3, NEXN, NF1, NFIA, NFIB, NFIC, NFIX, NHSL2, NIBAN1, NIBAN2, NID1, NID2, NIPSNAP2, NME1, NMNAT1, NMNAT3, NMT1, NMT2, NNT, NOAZFP, NOC2L, NOL8, NOLC1, NOP56, NOS1, NOSIP, NPDC1, NPEPPS, NPM1, NRAP, NRBP1, NRDC, NSFL1C, NSMCE4A, NSRP1, NT5C1A, NT5C3A, NTHL1, NUCB1, NUCKS1, NUCLEOLIN, NUDC, NUFIP2, NUMA1, NUMBL, NUP155, NUP188, NUP205, NUP214, NUP98, NUTF2, NXPE4, OBI1, OBSCN, OCIAD1, OGDH, OGFR, OLA1, OPTN, OSBP, OSBPL11, OSBPL1A, OSBPL3, OSBPL6, OSBPL7, OSTM1, OTUD4, OTUD7B, OXSR1, P4HB, PABIR1, PABPC4L, PACRGL, PACS1, PACS2, PACSIN3, PADI2, PAGR1, PAICS, PAK1, PAK2, PALLD, PALM2AKAP2, PALMD, PAM, PANK2, PANK4, PARD3, PARG, PARK7, PARN, PARP6, PARVB, PATJ, PATL1, PBDC1, PBXIP1, PCBD1, PCBP1, PCBP2, PCDH1, PCDHGA7, PCDHGC3, PCF11, PCM1, PCMT1, PCNP, PCNT, PCNX1, PCYOX1, PCYT1A, PCYT2, PDAP1, PDCD4, PDCD5, PDE3B, PDE4D, PDE4DIP, PDHA1, PDHB, PDHX, PDLIM1, PDLIM3, PDLIM4, PDLIM5, PDLIM7, PDS5A, PDS5B, PDZD2, PDZD8, PEA15, PEAK1, PEBP1, PECAM1, PEPD, PER2, PERM1, PEX11G, PFKFB1, PFKFB2, PFKFB3, PFKM, PFN1, PFN2, PGAM2, PGAM5, PGK1, PGLS, PGM1, PGM2L1, PGM3, PGM5, PGRMC1, PGRMC2, PHACTR2, PHACTR4, PHB1, PHB2, PHC3, PHF10, PHF2, PHIP, PHKA1, PHKA2, PHKB, PHKG1, PHLDB1, PHLDB2, PHPT1, PHRF1, PI4K2A, PI4KA, PI4KB, PIAS1, PIK3CD, PIK3R3, PIK3R4, PIP5K1A, PITHD1, PJA2, PKLR, PKM, PKN1, PKN2, PKP2, PKP4, PLA2G4A, PLCB3, PLCD3, PLCE1, PLCG1, PLCL1, PLCL2, PLEC, PLEKHA2, PLEKHF1, PLEKHF2, PLEKHG3, PLEKHO2, PLIN3, PLIN4, PLIN5, PLN, PLPP7, PLPPR4, PLXDC2, PLXNA1, PML, PMVK, PNISR, PNN, PNPLA6, PNPO, PODNL1, POGZ, POLD3, POLM, POLQ, POLR2M, POLR3C, POP1, POPDC1, POPDC2, POPDC3, PPA2, PPAN, PPFIA1, PPFIBP1, PPFIBP2, PPHLN1, PPIF, PPIG, PPIP5K1, PPIP5K2, PPM1G, PPM1J, PPP1R10, PPP1R12A, PPP1R12B, PPP1R14A, PPP1R1A, PPP1R21, PPP1R3A, PPP1R3D, PPP1R3F, PPP1R7, PPP2CA, PPP2R3A, PPP2R5C, PPP2R5D, PPP3CB, PPP3CC, PPP6R1, PPP6R2, PRAG1, PRAM1, PRDX1, PRDX2, PRDX3, PRDX5, PRDX6, PREP, PRKAA1, PRKAA2, PRKAB1, PRKAB2, PRKACA, PRKAG3, PRKAR1A, PRKAR1B, PRKAR2A, PRKCD, PRKCE, PRKCQ, PRKD2, PRKG1, PRKN, PRKRA, PROB1, PROX1, PRP4K, PRPF3, PRPF38B, PRPF40B, PRPSAP2, PRR12, PRR33, PRRC2A, PRRC2C, PRRG1, PRUNE2, PSEN1, PSEN2, PSIP1, PSMA1, PSMA2, PSMA3, PSMA5, PSMA6, PSMB1, PSMB2, PSMB4, PSMB5, PSMB6, PSMC1, PSMC5, PSMC6, PSMD1, PSMD11, PSMD14, PSMD2, PSMF1, PTBP2, PTDSS2, PTGES3, PTGR1, PTGR2, PTK2, PTMS, PTPN11, PTPN14, PTPN21, PTPN23, PTPN3, PTPRA, PTPRC, PUM1, PUM2, PURB, PWP1, PWWP3B, PXK, PXN, PYGM, PYHIN1, QDPR, RAB11FIP5, RAB22A, RAB24, RAB27A, RAB2A, RAB5B, RAB7A, RAB8A, RABEP1, RABEP2, RABGAP1, RABGEF1, RABGGTA, RAD23A, RAD23B, RAF1, RALGAPB, RALY, RANBP2, RAPGEF1, RAPGEF2, RAPGEF4, RAPH1, RASA3, RASAL2, RASGRF2, RASIP1, RAVER1, RB1CC1, RBBP8, RBKS, RBM10, RBM12B, RBM15, RBM15B, RBM17, RBM20, RBM25, RBM3, RBM33, RBM34, RBM39, RBM5, RBM6, RBM8A, RBMX, RBSN, RCC1, RCHY1, RCSD1, REEP1, REPS1, RERE, RETREG3, RFTN1, RFX7, RFXAP, RGCC, RGS3, RHBDF1, RIC8A, RICTOR, RIF1, RILPL1, RIMS1, RIN1, RIPOR1, RMDN3, RNF11, RNF113A, RNF123, RNF168, RNF25, RNF34, RNH1, RNPC3, RO60, ROCK1, ROCK2, RPL10A, RPL11, RPL23A, RPL24, RPL34, RPL35A, RPL3L, RPL4, RPL8, RPN1, RPRD2, RPS10, RPS17, RPS3, RPS3A, RPS4X, RPS5, RPS6, RPS6KA3, RPS8, RPTOR, RPUSD2, RRAD, RRAGC, RRAGD, RRAS2, RREB1, RSF1, RSL1D1, RSRC2, RTCB, RTN2, RTN3, RTN4, RUNX1, RYR1, RYR3, S100A1, S100A9, SACS, SAFB, SAMD4A, SAMM50, SASH1, SBDS, SCAF1, SCAF4, SCAF8, SCAMP2, SCAMP3, SCARF1, SCARF2, SCCPDH, SCFD1, SCN4A, SCRIB, SCRN2, SCYL2, SDC2, SDHA, SDHB, SEC16A, SEC23A, SEC24B, SEC31A, SEC61B, SEC62, SEC63, SELENBP1, SELENOW, SEMA6C, SERBP1, SERINC1, SERPINA1, SERPINB1, SERPINB6, SERPINC1, SESN1, SETD3, SF3A1, SF3B1, SF3B2, SGCA, SGPP1, SGTA, SH2B2, SH3BGR, SH3BP4, SH3BP5L, SH3D19, SH3KBP1, SH3PXD2A, SH3RF2, SHANK1, SHANK3, SHC1, SHE, SHLD2, SHOC1, SHROOM4, SIK2, SIK3, SIPA1, SIRT1, SIRT2, SKIC2, SLAIN2, SLC16A1, SLC16A10, SLC16A3, SLC20A2, SLC25A11, SLC25A12, SLC25A20, SLC25A3, SLC25A4, SLC25A5, SLC26A6, SLC2A4, SLC33A1, SLC37A4, SLC38A1, SLC38A10, SLC41A3, SLC43A1, SLC43A2, SLC4A1, SLC4A1AP, SLC4A7, SLC66A2, SLC8A3, SLC9A1, SLIRP, SLK, SLMAP, SLTM, SLU7, SMAD2, SMARCA2, SMARCC1, SMARCC2, SMC1A, SMC3, SMC5, SMG9, SMIM23, SMPX, SMTN, SMTNL1, SMTNL2, SMYD1, SNAP29, SNAPC3, SNIP1, SNRK, SNRNP200, SNRNP70, SNTA1, SNTB1, SNTB2, SNUPN, SNW1, SNX1, SNX13, SNX14, SNX17, SNX4, SOD1, SOD2, SON, SORBS1, SORBS2, SORBS3, SOS2, SOX6, SP100, SP110, SPAG9, SPARCL1, SPAST, SPATA2, SPECC1, SPECC1L, SPEG, SPEN, SPIDR, SPTAN1, SPTB, SPTBN1, SQOR, SQSTM1, SRC, SRFBP1, SRL, SRPK3, SRPRA, SRRM1, SRRM2, SRRT, SRSF1, SRSF10, SRSF11, SRSF2, SRSF9, SSB, SSH1, SSH2, SSH3, SSR3, ST14, STAC3, STAMBPL1, STARD9, STAU1, STBD1, STIM1, STIP1, STK10, STK11, STK3, STK38L, STK39, STMN1, STOM, STOML2, STRADB, STRIP1, STRIP2, STRN, STRN3, STRN4, STT3B, STUB1, STX12, STX4, STXBP2, STXBP3, STXBP5, SUCLA2, SUCLG1, SUFU, SUGP2, SUMO1, SUPT6H, SUPV3L1, SURF6, SVIL, SYBU, SYMPK, SYNC, SYNE1, SYNE2, SYNJ1, SYNM, SYNPO, SYNPO2, SYNPO2L, SYNRG, SZRD1, TAB2, TACC2, TAF10, TAF7, TAGLN, TALDO1, TAMALIN, TAOK1, TAOK3, TBC1D10B, TBC1D15, TBC1D17, TBC1D22A, TBC1D25, TBC1D4, TBC1D5, TBC1D9B, TBKBP1, TBX15, TBX2, TCAP, TCEA1, TCEA3, TCEAL3, TCOF1, TCP1, TEAD1, TECR, TENT5C, TEX2, TEX264, TEX44, TF, TFEB, TFIP11, TGFB1I1, TGFBI, TGM5, TGOLN2, TGS1, THEMIS2, THOC2, THRAP3, THSD1, TJP1, TJP2, TLE3, TLE4, TLE5, TLN1, TLN2, TLR10, TM9SF1, TM9SF4, TMCC1, TMCC2, TMCC3, TMEM11, TMEM184B, TMEM217, TMEM230, TMEM233, TMEM245, TMEM38A, TMEM40, TMEM70, TMEM94, TMIGD1, TMOD4, TMPO, TMT1A, TMUB1, TMX1, TMX4, TNFAIP1, TNIK, TNNC1, TNNC2, TNNI1, TNNI2, TNNT1, TNNT3, TNRC6B, TNRC6C, TNS1, TNS2, TNS3, TOGARAM2, TOLLIP, TOM1L1, TOM1L2, TOMM70, TOP2B, TOP3A, TOR1AIP1, TP53BP1, TP53BP2, TP53I11, TPI1, TPM1, TPM3, TPMT, TPPP, TPR, TPT1, TRA2A, TRA2B, TRAFD1, TRAPPC12, TRAPPC14, TRAPPC9, TRDN, TREX1, TRIM15, TRIM16, TRIM25, TRIM3, TRIM33, TRIM68, TRIM7, TRIM72, TRIML2, TRIOBP, TRIP10, TRIP11, TRIP12, TRPS1, TRPT1, TSC1, TSC2, TSC22D2, TSC22D4, TSLIG2, TTC1, TTC3, TTC33, TTC7B, TTLL11, TTN, TTPAL, TTR, TUBB, TUBB4B, TUFM, TULP4, TUSC1, TUT4, TWF2, TXLNA, TXLNB, TXN, TXNL1, TXNRD3, U2AF2, U2SURP, UBA1, UBA5, UBA6, UBAC1, UBAP2L, UBE2D1, UBE2F, UBE2J1, UBE2O, UBE2T, UBE4B, UBFD1, UBR3, UBR4, UBR5, UBTF, UBXN4, UBXN6, UCHL3, UFD1, UFL1, UGGT1, UGP2, UHRF2, UIMC1, ULK1, UMPS, UNC80, UPF2, UQCRB, UQCRC1, UQCRC2, UQCRFS1, UQCRH, UQCRQ, URI1, USO1, USP11, USP14, USP15, USP16, USP2, USP20, USP24, USP36, USP39, USP47, USP5, USP8, UTRN, VAPA, VAPB, VCAM1, VCAN, VCL, VCPIP1, VDAC1, VDAC2, VDAC3, VGLL2, VIM, VIPAS39, VIRMA, VPS13D, VPS35L, VPS4A, VPS4B, VPS50, VPS8, VSIG4, VTN, VWA3A, WAC, WAPL, WASL, WBP11, WBP4, WDR1, WDR11, WDR20, WDR26, WDR33, WDR37, WDR44, WDR55, WDR59, WDR62, WDR64, WDR7, WDR76, WDR77, WDTC1, WFS1, WIPF3, WIPI2, WNK1, WNK2, WRAP53, WRNIP1, WWC2, WWC3, WWP2, XIAP, XIRP1, XIRP2, XPC, XRCC6, XRN2, YAF2, YAP1, YBX1, YBX3, YIF1B, YOD1, YTHDC1, YTHDC2, YWHAB, YWHAE, YWHAG, YWHAZ, ZBTB20, ZBTB21, ZBTB38, ZBTB7A, ZC3H11A, ZC3H13, ZC3H15, ZC3H18, ZC3H8, ZC3HC1, ZDHHC5, ZFAND5, ZFP36L1, ZFP91, ZFR, ZFYVE19, ZFYVE26, ZHX2, ZHX3, ZMYM4, ZMYND8, ZNF146, ZNF234, ZNF296, ZNF318, ZNF362, ZNF423, ZNF518A, ZNF546, ZNF594, ZNF768, ZNF804A, ZNF90, ZNFX1, ZNRF2, ZRANB1, ZRANB2, ZRSR2, ZSCAN1, ZSWIM8, ZYX, ZZEF1
Column: mmc2.xlsx-B_Exercise_table-Gene_names

Genes (1602): AAAS, AAK1, AAMDC, AARSD1, ABCC1, ABCC9, ABCF1, ABHD16A, ABI1, ABI2, ABLIM1, ABLIM2, ABLIM3, ABRA, ACAA2, ACADVL, ACAP2, ACAT1, ACBD5, ACIN1, ACO2, ACSL1, ACSS2, ACTA1, ACTBL2, ACTN2, ACTN3, ACTR10, ACTR1A, ACYP2, ADAM17, ADCY2, ADCY9, ADD1, ADD2, ADD3, ADNP, ADSL, ADSS1, AFAP1L1, AFDN, AFF4, AGAP1, AGAP3, AGBL1, AGFG1, AGL, AGO1, AHCY, AHCYL2, AHNAK, AHNAK2, AIFM1, AK1, AK3, AKAP1, AKAP12, AKAP13, AKAP4, AKAP6, AKT1S1, AKT2, ALAD, ALDH1A1, ALDOA, ALKBH5, ALPK3, ALS2, AMOT, AMOTL1, AMPD1, ANAPC1, ANGPT1, ANK1, ANK2, ANK3, ANKIB1, ANKRD17, ANKRD2, ANKRD26, ANKRD54, ANKS1A, ANP32B, ANXA1, ANXA5, ANXA6, ANXA7, AP3B1, AP3D1, APC, APOA1, APOBEC2, APOL1, APOO, APOOL, APPL1, APRT, AQP4, ARAF, ARFGAP2, ARFGEF1, ARFGEF2, ARHGAP12, ARHGAP17, ARHGAP21, ARHGDIA, ARHGEF10L, ARHGEF11, ARHGEF12, ARHGEF17, ARHGEF40, ARHGEF6, ARID1A, ARK2N, ARPP19, ARRB1, ARVCF, ASPSCR1, ATAD1, ATF7, ATG2A, ATG2B, ATG9A, ATN1, ATP1A2, ATP1B4, ATP2A1, ATP2A2, ATP2B1, ATP5F1A, ATP5F1B, ATP5F1C, ATP5PB, ATP5PD, ATP5PF, ATP5PO, ATP6V0A4, ATP8A1, ATP8B3, ATRX, ATXN1, ATXN1L, ATXN2L, BABAM1, BAG1, BAG2, BAG3, BAG6, BCKDHA, BCKDK, BCL2L13, BCLAF1, BET1, BIN1, BLTP1, BLTP3B, BLVRB, BNIP3, BNIP3L, BOLA1, BORCS6, BRD4, BSG, C10orf71, C11orf52, C11orf96, C2CD2L, CA1, CA14, CA2, CA3, CACNA1S, CACNB1, CALD1, CALU, CAMK2A, CAMK2B, CAMK2D, CAMK2G, CAMLG, CAMSAP1, CAMSAP2, CANX, CAP2, CAPN1, CAPN3, CAPZA2, CAPZB, CARS1, CASC3, CASKIN2, CASQ1, CASQ2, CAST, CASZ1, CAT, CAV1, CAV2, CAVIN1, CAVIN2, CAVIN4, CBLN4, CBX1, CBX3, CCDC124, CCDC146, CCDC15, CCDC171, CCDC28B, CCDC43, CCDC78, CCDC85A, CCDC86, CCDC88A, CCDC92, CCDC9B, CCNL1, CCNL2, CCNY, CCNYL1, CCS, CCT2, CCT6A, CD2AP, CD2BP2, CD44, CDC26, CDC42EP1, CDK13, CDK16, CDK17, CDK7, CDKN1B, CDS2, CDV3, CEP170, CEP68, CERT1, CETN2, CFL1, CFL2, CHAMP1, CHCHD3, CHD4, CHD8, CHID1, CIRBP, CISD1, CKB, CKM, CKMT1A, CKMT2, CLASP1, CLASP2, CLASRP, CLDN5, CLEC16A, CLEC4F, CLIC4, CLIP1, CLIP4, CLK2, CLN6, CLSPN, CMBL, CMPK1, CMYA5, CNBP, CNOT12, CNOT3, CNTN6, COASY, COBL, COIL, COL1A1, COL1A2, COL6A3, COPB2, COQ8A, COX4I1, COX5B, COX7B, COX7C, COXFA4, CPEB3, CPEB4, CPPED1, CPSF7, CPT1B, CRAT, CREB3, CRIP2, CRTC1, CRTC3, CRYAB, CRYZ, CS, CSDE1, CSNK1D, CSNK1E, CSRP3, CSTB, CSTF3, CTNNA3, CTNNB1, CTNND1, CTPS2, CTR9, CTTN, CUL3, CUL4A, CUTC, CWC22, CWF19L2, CXorf38, CYB5B, CYB5R1, CYB5R3, CYC1, DAPK2, DBI, DBN1, DBNL, DCAF11, DCAF6, DCAF8, DCLK1, DCP1B, DCTN2, DDA1, DDB1, DDX3X, DDX50, DDX51, DECR1, DEK, DENND1A, DENND4A, DENND4B, DENND4C, DENND5B, DENR, DEPTOR, DES, DHCR7, DHX29, DIDO1, DKC1, DLAT, DLD, DLGAP4, DLST, DMD, DMTN, DNAJA4, DNAJB2, DNAJB6, DNAJC2, DNAJC21, DNAJC28, DNM1L, DOCK2, DOCK4, DOCK7, DOCK9, DOP1B, DPM1, DPYSL2, DPYSL3, DRC4, DST, DTD1, DTNA, DTNB, DTX3L, DUSP28, DUSP3, DYNC1I1, DYNC1LI1, DYSF, EBAG9, ECH1, ECHDC1, ECI1, EDC3, EDC4, EEF1A2, EEF1B2, EEF1D, EEF2, EEF2K, EEPD1, EGFR, EHBP1L1, EHD2, EI24, EIF2A, EIF2S2, EIF3B, EIF3D, EIF3G, EIF4B, EIF4E, EIF4ENIF1, EIF4G1, EIF4G2, EIF4G3, EIF5B, ELOA, EMCN, EMD, EML4, ENAH, ENDOD1, ENO1, ENO3, ENSA, ENTREP1, EPB41, EPB41L1, EPB41L2, EPHX1, EPN1, EPN2, EPRS1, EPS15, EPS15L1, ERBIN, ERC1, ERCC5, ESD, ESYT1, ESYT2, ETFA, ETFB, ETFDH, EVI5, EVL, EXOC2, EXOC7, EXOSC9, EYA4, F11R, FAAP100, FABP3, FAM124B, FAM135A, FAM219A, FAM234A, FAM53C, FBLN2, FBP2, FERMT2, FGA, FGD5, FGF13, FGF17, FH, FHL1, FHL3, FHOD1, FHOD3, FILIP1, FIP1L1, FKBP15, FKBP1A, FKBP3, FLCN, FLII, FLNA, FLNC, FMNL1, FN1, FNBP1, FNBP1L, FOXK1, FREM1, FRMD3, FRY, FSD2, FTH1, FUOM, FXR1, FXR2, FXYD1, FYCO1, FYTTD1, G3BP1, GAB1, GABARAPL2, GALNTL6, GAPDH, GAPVD1, GBE1, GBF1, GCFC2, GDI2, GEMIN5, GIGYF1, GIGYF2, GINS4, GIT2, GLOD4, GLRX, GLYR1, GMPR2, GNGT2, GNL1, GOLGA4, GOLGA5, GOT1, GOT2, GPATCH8, GPD1, GPD1L, GPHN, GPI, GPN1, GPR173, GPRC5B, GPRC5C, GPT, GRB2, GRHPR, GRSF1, GSK3A, GSS, GSTO1, GSTP1, GSTZ1, GTF2F2, GTF3C1, GYG1, GYS1, H1-0, H1-10, H1-4, H3-7, H4C1, HABP4, HADH, HADHA, HADHB, HAS1, HBA1, HBB, HBD, HBS1L, HDAC2, HDAC4, HDAC7, HDGF, HDGFL2, HDLBP, HEBP2, HECTD1, HERC1, HEXIM2, HIBCH, HINT1, HIPK3, HIRIP3, HIVEP2, HMGA1, HMGN1, HMGN3, HNRNPA1, HNRNPA2B1, HNRNPA3, HNRNPC, HNRNPD, HNRNPK, HNRNPU, HNRNPUL2, HOMER3, HP1BP3, HRC, HSDL2, HSF1, HSP90AA1, HSP90AB1, HSP90B1, HSPA12B, HSPA2, HSPA4, HSPA5, HSPA8, HSPA9, HSPB1, HSPB2, HSPB3, HSPB6, HSPB7, HSPB8, HSPD1, HSPE1, HSPG2, HSPH1, HTATSF1, HTT, HUWE1, HYCC1, IAH1, IARS2, IBTK, IDH1, IDH2, IDH3G, IDI2, IFI16, IGF2R, IGFBP5, IL16, ILF3, ILKAP, IMMT, IMPA1, INPPL1, INTS13, IQSEC1, IQUB, IRAG1, IRF2BP1, IRF2BP2, IRF2BPL, IRS1, IRS2, ISOC1, ITGA4, ITPRID2, ITSN1, ITSN2, IWS1, JCAD, JPH1, JPH2, JPT1, JSRP1, JUP, KALRN, KANK1, KANK2, KANK3, KCNJ8, KCNQ5, KCTD12, KCTD3, KDM5C, KGD4, KHNYN, KIAA0408, KIAA1143, KIAA1217, KIAA1671, KIF1B, KIF1C, KIF21A, KIF3C, KLC2, KLC4, KLHL41, KMT2A, KMT2B, KMT2C, KNG1, KPNA3, KPNA4, KPNA6, KRI1, KRR1, KSR1, KTN1, LAMA2, LAMB1, LAMTOR1, LANCL1, LARP1, LARP1B, LARP4B, LARP7, LATS2, LDB3, LDHA, LDHB, LDLRAP1, LEMD2, LENG1, LEO1, LGALS1, LGALSL, LIMA1, LIMCH1, LIMD1, LIMK1, LMCD1, LMNA, LMNB2, LMO7, LMOD1, LMOD2, LMOD3, LPIN1, LPP, LRCH4, LRP1, LRRC2, LRRC20, LRRC45, LRRC47, LRRFIP2, LSM14A, LSMEM1, LSP1, LTBP1, LUZP1, LYAR, MACO1, MACROD1, MAF1, MAGEA8, MAOB, MAP1A, MAP1B, MAP1S, MAP2, MAP2K2, MAP2K6, MAP3K4, MAP4, MAP4K3, MAP4K4, MAP4K5, MAP7D1, MAP7D3, MAPK1, MAPK12, MAPK14, MAPK1IP1L, MAPK3, MAPKAP1, MAPKBP1, MAPRE2, MAPT, MARCKS, MARCKSL1, MARK2, MARK3, MAST2, MAST4, MATR3, MAVS, MB, MBLAC1, MBP, MCM2, MCMBP, MCRIP2, MDH1, MDH2, MECP2, MED1, MEF2A, MEF2C, MEF2D, MEPCE, MEPE, METTL3, MFAP2, MFF, MGAT5B, MGST3, MIA3, MIB2, MICAL3, MICALL1, MIEF1, MKNK2, MKRN2, MLF1, MLIP, MLLT1, MME, MORC2, MPDZ, MPI, MPPE1, MPRIP, MRPL16, MS4A1, MT-CO3, MT-ND4, MTA1, MTDH, MTFR1L, MTHFD1, MTM1, MTMR10, MTMR3, MTPN, MTSS2, MUSTN1, MVB12B, MXI1, MXRA7, MYBPC1, MYBPC2, MYBPH, MYEF2, MYH1, MYH10, MYH11, MYH13, MYH16, MYH2, MYH3, MYH4, MYH6, MYH7, MYH7B, MYH8, MYH9, MYL1, MYL11, MYL2, MYL3, MYL6B, MYLK2, MYLK4, MYO18A, MYO18B, MYO9A, MYO9B, MYOM1, MYOM2, MYOM3, MYOT, MYOZ1, MYOZ2, MYOZ3, MYPN, N4BP1, NAA15, NAA30, NACA, NAP1L4, NAXE, NBEA, NBN, NCBP2, NCK1, NCK2, NCKIPSD, NCOR1, NDRG1, NDRG2, NDRG3, NDUFA10, NDUFA7, NDUFAB1, NDUFB1, NDUFB11, NDUFB3, NDUFB5, NDUFS1, NDUFS4, NDUFS7, NDUFV1, NDUFV2, NDUFV3, NEB, NECAP2, NEK3, NELFE, NES, NEXN, NFIA, NFIC, NFIX, NIBAN1, NID1, NID2, NIPSNAP2, NME1, NMNAT1, NMNAT3, NMT1, NMT2, NNT, NOC2L, NOLC1, NOP56, NOS1, NPDC1, NPEPPS, NPM1, NRAP, NRBP1, NRDC, NSFL1C, NSMCE4A, NTHL1, NUCB1, NUCKS1, NUFIP2, NUMA1, NUP155, NUP188, NUP205, NUP98, OBSCN, OCIAD1, OGDH, OGFR, OLA1, OPTN, OSBP, OSBPL11, OSBPL1A, OSBPL6, OTUD4, OTUD7B, OXSR1, P4HB, PABIR1, PACRGL, PACS1, PACS2, PACSIN3, PADI2, PAGR1, PAICS, PAK1, PAK2, PALLD, PALM2AKAP2, PALMD, PANK2, PANK4, PARK7, PARN, PATL1, PBDC1, PBXIP1, PCBD1, PCBP1, PCBP2, PCDH1, PCF11, PCM1, PCMT1, PCNP, PCNT, PCNX1, PCYOX1, PCYT1A, PDAP1, PDCD4, PDCD5, PDE4D, PDHA1, PDHX, PDLIM1, PDLIM3, PDLIM4, PDLIM5, PDLIM7, PDS5A, PDS5B, PEA15, PEBP1, PECAM1, PEPD, PER2, PERM1, PFKFB1, PFKFB2, PFKFB3, PFKM, PFN2, PGAM2, PGAM5, PGK1, PGLS, PGM1, PGM2L1, PGM3, PGM5, PGRMC1, PGRMC2, PHACTR2, PHACTR4, PHB1, PHB2, PHF2, PHIP, PHKA1, PHKB, PHKG1, PHLDB1, PHLDB2, PHPT1, PHRF1, PI4K2A, PI4KA, PI4KB, PIK3CD, PIK3R3, PIP5K1A, PJA2, PKM, PKN1, PKN2, PKP4, PLCB3, PLCD3, PLCL1, PLCL2, PLEC, PLEKHF1, PLEKHF2, PLEKHG3, PLEKHO2, PLIN3, PLIN4, PLIN5, PLN, PLPP7, PLXDC2, PLXNA1, PML, PMVK, PNN, PNPO, PODNL1, POGZ, POLM, POLR3C, POPDC1, POPDC2, POPDC3, PPA2, PPAN, PPFIA1, PPFIBP1, PPHLN1, PPIF, PPIG, PPM1J, PPP1R10, PPP1R12A, PPP1R12B, PPP1R14A, PPP1R1A, PPP1R21, PPP1R3A, PPP1R3D, PPP1R3F, PPP1R7, PPP2R3A, PPP2R5C, PPP2R5D, PPP3CB, PPP3CC, PPP6R2, PRAG1, PRAM1, PRDX1, PRDX2, PRDX3, PRDX5, PRDX6, PREP, PRKAA1, PRKAA2, PRKAB1, PRKAB2, PRKACA, PRKAG3, PRKAR1A, PRKAR1B, PRKAR2A, PRKCD, PRKCE, PRKCQ, PRKD2, PRKN, PRKRA, PROB1, PROX1, PRPF3, PRPSAP2, PRR33, PRRC2A, PRRC2C, PRRG1, PRUNE2, PSEN1, PSIP1, PSMA1, PSMA2, PSMA3, PSMA5, PSMA6, PSMB1, PSMB2, PSMB4, PSMB5, PSMB6, PSMD1, PSMD11, PSMD14, PSMD2, PTBP2, PTGR1, PTGR2, PTMS, PTPN11, PTPN14, PTPN21, PTPN23, PTPN3, PTPRA, PTPRC, PUM1, PUM2, PURB, PWP1, PXN, PYGM, QDPR, RAB11FIP5, RAB7A, RABEP1, RABGAP1, RABGEF1, RABGGTA, RAD23A, RAD23B, RALGAPB, RALY, RANBP2, RAPGEF1, RASGRF2, RASIP1, RAVER1, RB1CC1, RBKS, RBM10, RBM12B, RBM15, RBM15B, RBM17, RBM20, RBM25, RBM33, RBM39, RBM5, RBM6, RBM8A, RBMX, RCC1, RCHY1, RCSD1, REEP1, REPS1, RERE, RETREG3, RFTN1, RGS3, RIC8A, RILPL1, RIMS1, RIN1, RIPOR1, RMDN3, RNF11, RNF113A, RNF123, RNF25, RNPC3, ROCK2, RPL11, RPL24, RPL34, RPL3L, RPL8, RPN1, RPRD2, RPS3, RPS5, RPS6KA3, RPTOR, RPUSD2, RRAD, RRAGC, RRAS2, RREB1, RSF1, RSL1D1, RSRC2, RTCB, RTN2, RTN3, RTN4, RYR1, S100A1, S100A9, SAFB, SAMD4A, SASH1, SCAF1, SCAF8, SCAMP3, SCARF1, SCCPDH, SCFD1, SCN4A, SCRIB, SCRN2, SDC2, SDHA, SDHB, SEC16A, SEC24B, SEC31A, SEC61B, SEC62, SELENBP1, SERBP1, SERINC1, SERPINA1, SERPINB1, SERPINB6, SERPINC1, SESN1, SETD3, SF3A1, SF3B2, SGCA, SGPP1, SGTA, SH2B2, SH3BGR, SH3BP4, SH3BP5L, SH3D19, SH3KBP1, SH3PXD2A, SHANK1, SHANK3, SHE, SHROOM4, SIK2, SIK3, SIPA1, SIRT1, SIRT2, SKIC2, SLAIN2, SLC16A1, SLC16A3, SLC20A2, SLC25A11, SLC25A12, SLC25A20, SLC25A3, SLC25A4, SLC26A6, SLC2A4, SLC33A1, SLC37A4, SLC38A1, SLC41A3, SLC4A1, SLC4A1AP, SLC4A7, SLC66A2, SLC8A3, SLC9A1, SLK, SLTM, SLU7, SMAD2, SMARCA2, SMARCC1, SMARCC2, SMC3, SMC5, SMG9, SMIM23, SMTN, SMTNL1, SMTNL2, SMYD1, SNAPC3, SNIP1, SNRK, SNRNP200, SNRNP70, SNTA1, SNTB1, SNTB2, SNW1, SNX13, SNX14, SNX17, SNX4, SOD1, SOD2, SON, SORBS1, SORBS2, SORBS3, SOX6, SP100, SP110, SPAG9, SPARCL1, SPAST, SPATA2, SPECC1, SPECC1L, SPEG, SPIDR, SPTAN1, SPTB, SPTBN1, SQOR, SQSTM1, SRC, SRFBP1, SRL, SRPK3, SRRM1, SRRM2, SRRT, SRSF1, SRSF10, SRSF11, SRSF2, SSB, ST14, STAC3, STAU1, STBD1, STIM1, STIP1, STK10, STK11, STK3, STK38L, STMN1, STOM, STOML2, STRIP2, STRN3, STRN4, STT3B, STX4, STXBP2, SUCLA2, SUCLG1, SUMO1, SUPT6H, SUPV3L1, SURF6, SVIL, SYBU, SYMPK, SYNC, SYNE1, SYNE2, SYNJ1, SYNM, SYNPO, SYNPO2, SYNPO2L, SYNRG, SZRD1, TACC2, TAF7, TALDO1, TAMALIN, TAOK1, TBC1D10B, TBC1D15, TBC1D22A, TBC1D4, TBC1D5, TBC1D9B, TBKBP1, TBX15, TCAP, TCEA1, TCEA3, TCEAL3, TCOF1, TCP1, TEAD1, TEX2, TEX44, TF, TFEB, TGFB1I1, TGFBI, TGOLN2, THEMIS2, THOC2, THRAP3, THSD1, TJP1, TJP2, TLE3, TLE4, TLN1, TLN2, TLR10, TM9SF4, TMCC3, TMEM11, TMEM230, TMEM233, TMEM245, TMEM38A, TMEM94, TMOD4, TMPO, TMT1A, TMUB1, TMX1, TMX4, TNIK, TNNC1, TNNC2, TNNI1, TNNI2, TNNT1, TNNT3, TNRC6C, TNS1, TNS2, TNS3, TOM1L1, TOM1L2, TOMM70, TOP2B, TOR1AIP1, TP53BP1, TP53BP2, TP53I11, TPI1, TPM1, TPM3, TPPP, TPR, TRA2A, TRA2B, TRAFD1, TRAPPC9, TRDN, TRIM16, TRIM25, TRIM3, TRIM72, TRIML2, TRIP10, TRIP11, TRIP12, TRPT1, TSC2, TSC22D2, TSLIG2, TTC3, TTC33, TTC7B, TTN, TTPAL, TTR, TUBB, TUBB4B, TUFM, TULP4, TWF2, TXLNA, TXLNB, TXN, TXNL1, TXNRD3, U2AF2, U2SURP, UBA1, UBA6, UBAC1, UBAP2L, UBE2D1, UBE2O, UBE4B, UBFD1, UBR3, UBR4, UBR5, UBXN6, UCHL3, UFD1, UFL1, UGGT1, UGP2, ULK1, UNC80, UPF2, UQCRB, UQCRC1, UQCRC2, UQCRH, USO1, USP11, USP14, USP15, USP16, USP24, USP39, USP47, USP5, USP8, VAPA, VAPB, VCAM1, VCAN, VCL, VCPIP1, VDAC1, VDAC2, VDAC3, VGLL2, VIM, VIPAS39, VIRMA, VPS35L, VPS4A, VPS4B, VPS50, VPS8, VSIG4, VWA3A, WBP4, WDR1, WDR11, WDR20, WDR26, WDR37, WDR44, WDR59, WDR62, WDR76, WDR77, WFS1, WIPF3, WNK1, WNK2, WRAP53, WWC2, WWP2, XIRP1, XIRP2, XRN2, YAP1, YBX1, YIF1B, YOD1, YTHDC1, YWHAB, YWHAE, YWHAG, YWHAZ, ZBTB21, ZBTB7A, ZC3H11A, ZC3H13, ZC3H15, ZC3H18, ZC3H8, ZDHHC5, ZFAND5, ZFP36L1, ZFP91, ZFR, ZFYVE19, ZFYVE26, ZHX3, ZMYM4, ZMYND8, ZNF234, ZNF296, ZNF318, ZNF362, ZNF546, ZNF768, ZNF804A, ZNF90, ZNRF2, ZRANB2, ZSWIM8
Column: mmc2.xlsx-C_Combined-Gene_names

Paper: PMC12208332 (part 2 of 3)
